Paper: PMC11399047
Source: Rummagene, which extracts columns of genes from supplementary tables. Genes are given as human symbols even where the study used another organism, and not in the table's order.

Column: tau-13-08-1566.nxml-Table_2-Gene_name
Genes (8): ISG20, HIBCH, CLIC5, PLCL1, PRC1, GAPDH, BPHL, NUSAP1

Column: tau-13-08-1566-supplementary.pdf-1-PRGs
Genes (9): SERPINE1, RARRES2, ISG20, IFI16, BPHL, PDZK1, ACADM, EPHX2, ALDH6A1
